Gene lists read by software from the paper's tables and supplementary files (Rummagene). Names were converted to human gene symbols, whatever the organism studied; row order is not kept.

Genes (6): ACTA2, GAPDH, GREM1, IL6, IL6R, TGFB1
Column: 12931_2020_Article_1319.nxml--Unnamed_0
Caption: Green (Applied Biosystems, UK). Primers sequences (purchased from Hylabs, Israel) are listed in Table **1**  List of primersIL-6IL-6RsIL-6RGREM1ACTA2COL1aTGFB1GAPDH

Paper: PMC7029598
